Gene lists read by software from the paper's tables and supplementary files (Rummagene). Names were converted to human gene symbols, whatever the organism studied; row order is not kept.

Genes (174): IQGAP2, SDS, SLFN12L, NKG7, STXBP6, TNFRSF12A, TXNRD1, GPR68, WFDC2, SERPINA3, TTN, PARP14, LY9, FCRL6, C11orf87, XPR1, FKBP11, JAKMIP1, RAB37, CLCF1, C16orf54, SKAP1, CYFIP2, TYMP, ELAPOR1, LAX1, LAG3, MICAL2, CDKN2A, PRKCQ, HRH1, TNFSF14, VSIG1, AOC1, GZMM, NOS2, NUGGC, PLPP2, DTHD1, B3GNT6, RUNX3, SOX17, SEPTIN9, S100A7A, APOBEC3C, VMO1, APOBEC3A, PRF1, KRT8, TFF2, TSPAN1, SLC51B, CHRDL1, GPR174, MTFP1, FAM81A, ATP2A3, GPR15, IL2RB, GRAP2, RPS6KA1, NEDD4L, CD8A, MAP4K1, NLRC3, RASD1, SH3BP4, TNFSF8, ITGB7, DUSP4, PCP4, HOXB9, KLRG1, KIAA0040, KLHDC7B, TNFRSF9, VTCN1, TIGIT, ACSL5, IGFBP3, GZMH, AKNA, TNFRSF10B, NFATC2, RAB20, CDK2AP2, ALPG, TMEM260, ITGA3, TOX, CD74, TNFRSF6B, PVRIG, ITK, PGAM2, ST6GAL1, SLC14A1, FCRL3, HLA-B, KIF21B, CHAD, CYP2S1, SH2D1A, GMPR, B3GAT1, SLAMF6, KCNN4, MYDGF, GZMK, PML, TOX2, ANKRD45, AOAH, APOBEC3G, ATP6V1B1, FAM107A, IKZF3, SEL1L3, NDP, NR4A1, HELZ2, BTN3A1, SDC4, TM9SF1, SPATS2L, ZNF831, GPRC5C, NDUFC2-KCTD14, XCL2, DPAGT1, CYSTM1, PATL2, CRIP1, ACTN1, RHPN2, PDIA4, LCK, XBP1, FGF14, ITGAL, SERPINE1, EOMES, KLK9, CST7, OASL, DNALI1, CLMN, PTPRCAP, NLRC5, SPATA13, UBASH3A, CRTAM, RHOH, CD8B, CADPS2, SPATA17, PYHIN1, RASAL3, JAKMIP2, B3GNT7, FOSB, AGR2, PPP1R16B, BTN3A2, IL23A, ATP1A3, PPBP, TPPP3, SLA2, CXCL16, MYADM, KLRC4-KLRK1, ADGRE5, SH2D2A
Column: ppat.1012709.s005.xlsx-Upregulated_genes-S1_Table_Differentially_expressed_genes_between_HIV_FSWs_and_HIV-FSWs_Upregulated_genes_sorted_by_Fold_change

Genes (120): CASP14, NRG4, HSDL2, RAB2A, NMU, P2RY4, SERPINB11, UNC93A, CALML5, XKRX, PFKFB3, SCGB3A2, CSTA, HOXA1, EYA1, CAB39L, FUNDC1, SPTLC3, ALOX12, ERVV-1, SLC16A9, SH3GL3, TIFA, XG, TMPRSS13, WDR41, GID8, CMAS, PROS1, KIF21A, ACP5, KRT2, KLF4, MAPT, PANK2, BNIP3, SPAG17, LCE1F, SFTPD, ALKBH3, NDRG4, PIM1, CRISP3, PRDX6, ULK1, VAT1, RFPL1, SLC37A2, TIPE3, MXI1, CD36, SERPINB7, GATM, MUC15, LRRC56, MN1, MBLAC1, ANKRD31, OSTF1, CHP2, FBXO27, PDGFD, ME1, COL21A1, DEF8, FAM219B, VSIG10, IL18, MLC1, ZCWPW2, MAP1LC3A, ZNRF1, PITHD1, C7orf57, PLA2G4D, ANKRD37, SNX24, TMED3, CMKLR2, HECW2, SPTSSB, ARLN, TEC, ZRANB1, KCTD11, ELF5, NUAK2, MKNK2, FAM162A, NMRK1, SYT15, ABHD12, SMIM5, MTA3, JMY, FAM178B, SDR9C7, BNIPL, PHGDH, UACA, SH3BP5, AADAC, C1orf210, CHODL, ACER1, GSTA4, CDK19, PIK3C2G, BNIP3L, ENDOU, ULK3, REDIC1, SLC38A3, TCAF2, ELMO2, ZYG11A, SNX21, DIPK2A, GSTA1, KCTD3
Column: ppat.1012709.s005.xlsx-Downregulated_genes-S1_Table_Differentially_expressed_genes_between_HIV_FSWs_and_HIV-FSWs_Downregulated_genes_sorted_by_Fold_change

Genes (27): KRT2, RFPL1, P2RY4, MLC1, CHAD, DTHD1, ATP6V1B1, TFF2, S100A7A, WFDC2, SLC38A3, REDIC1, C11orf87, MAPT, CHP2, ELAPOR1, CASP14, AGR2, SCGB3A2, GSTA1, CD36, NOS2, ALPG, LCE1F, HOXB9, SLC51B, VTCN1
Column: ppat.1012709.s005.xlsx-Top_15_by_logFC-symbol

Genes (59): SLFN12L, ZNF831, ITGA3, GZMK, KLK9, GPR15, IKZF3, ATP1A3, TIGIT, NLRC5, FOSB, CST7, FCRL6, HOXB9, FGF14, TNFRSF9, PYHIN1, LCK, PPBP, TOX, AOAH, KLRG1, CHAD, CD8B, TFF2, SLC51B, EOMES, ITGAL, GZMM, SLC14A1, MAP4K1, ACTN1, PATL2, JAKMIP1, TXNRD1, SH2D1A, TTN, SEPTIN9, CD8A, JAKMIP2, NFATC2, TMEM260, GZMH, ITK, DTHD1, NKG7, S100A7A, SERPINE1, SLA2, KIF21B, FAM81A, GRAP2, NEDD4L, TNFRSF10B, CRTAM, GPR174, TNFSF8, KLRC4-KLRK1, HLA-B
Column: ppat.1012709.s006.xlsx-Upregulated_genes_no_DMPA-S2_Table_Differentially_expressed_genes_between_HIV_FSWs_and_HIV-FSWs_when_removing_DMPA_users_Upregulated_genes_HIV_FSWs

Genes (412): ENPP5, ALKAL2, NR4A1, SH3BP4, SLC16A12, UCP2, PGAM2, TNFRSF10A, REN, ZAP70, ADH1C, P2RY6, SPATS2L, MED24, CDH3, CYSTM1, B3GAT1, INPP5D, PSTPIP1, MET, SH2D2A, IFNG, KIF21B, RAB20, TXNDC11, TM9SF1, ACAP1, DOK2, CD6, PTPRCAP, S100A7A, ARHGAP21, ALAS2, SLAMF6, WAS, STAT4, STOM, MYO1G, ALPP, ANKRD45, GPRC5C, SERPINE1, STT3A, NUP62CL, DPAGT1, ODF2, EOMES, TTC38, PDIA4, TNFRSF12A, ITK, SDC4, SHH, ACSL4, PPP1R16B, TNFRSF21, ST6GAL1, SAA2-SAA4, CCR5, OAS2, B3GNT7, M6PR, RGL4, GZMH, NOS2, PPBP, HAS3, TNNC1, LAG3, VSIG1, GALNT10, MSN, TPPP, ARHGAP45, C9orf152, UBXN10, CYP2S1, LRRC8D, TMPRSS3, PLPP2, PATL2, SMOC1, TRIB1, ATP6V1B1, UBASH3A, TRIB2, TMEM260, CMPK2, FAM81A, TNFSF8, SOX17, TRIM36, IFI44L, CD8B, CST7, SYNPO, XPR1, SLPI, MX2, XAF1, HSPH1, TNFRSF9, DBNDD2, KIAA0040, AOAH, COPG1, PAK3, AGR2, ITGB4, TNFSF14, CD96, KLRC4-KLRK1, EPPK1, ARHGAP9, TMC7, PLAAT3, SPIRE2, RMDN3, ADAM28, SLC20A1, KLRG1, CHRDL1, C1QC, CADPS2, WFDC2, GLB1L2, CMTM7, PCP4, SLA2, ACTN1, PARVG, HDX, DTHD1, TFF2, FOSB, LCP2, ENPP4, PLEKHB1, APOBEC3B, BTN3A1, VTCN1, WIPF1, CES3, ZNF831, IKZF3, AKNA, PLAAT4, PLA2G4A, CCDC24, CDC42SE2, RHEX, PVRIG, AP2B1, AOC1, SAA1, APOL2, TOX2, CD5, TRIM22, TMX4, ADORA3, GPR15, DENND1C, HSPA6, TRAT1, FGF14, KCNC4, CORO1A, WIPI1, KLK6, ANO1, EVL, CNN2, ATP13A3, CHAD, HRH1, PLEKHG2, TM4SF4, HYOU1, SFMBT2, GRAP2, BTN3A2, LRRC8A, MICAL2, TOX, STX18, CAPS, KCNQ1, ELAPOR1, CD3E, ATP2A3, JAKMIP1, LY9, CYFIP2, GPR68, IQGAP2, NKG7, PLCB2, DNMT1, OASL, C11orf87, ITGA4, ACSL5, SKAP1, HID1, TMC8, CREB5, EPCAM, SMOC2, SLFN12L, RPN1, FGR, RASAL3, AGPAT4, NUGGC, BTN3A3, GPR18, CRTAM, ALPG, MYO1F, FAM107A, CPAMD8, ADGRE5, ITGAL, NEDD4L, KLK9, COL9A2, MFSD12, CHN2, CSF1, APOBEC3D, LCK, APOBEC3A, GMPR, RUNX3, CCN2, PRKCQ, SEPTIN9, TNFRSF6B, IL23A, FKBP11, B3GNT6, EGR2, NEDD9, COLGALT2, CLCF1, ATP1A3, SLC51B, LAMP3, APOBEC3G, RPS6KA1, PTK2B, IFIT1, PLSCR1, SRPRA, TIGIT, TMEM47, IL2RB, RASD1, CD3G, SAMD3, SERPINA3, GFI1, UGT2B7, NDUFC2-KCTD14, ANO5, PTPRC, PRF1, TNFRSF10B, KLHL14, DUSP4, DAPK1, VSTM2L, DUSP2, DEFB4A, SIRPG, IL17F, NFKB2, CDK2AP2, MFAP3L, ALOX5AP, TSPAN1, DLST, NLRC5, GZMK, FHL2, CD74, CXCL16, PDE4DIP, ISG20, PREX1, CERS2, GZMM, PARP14, TOMM34, TPPP3, TBC1D10C, ARSJ, KCNIP1, SLC15A3, IL27RA, CDKN2A, CLIC5, PTPRJ, IGFBP3, HBB, FMNL2, RHPN2, SASH3, C16orf54, CD160, PKP2, TMC5, CLIC6, VMO1, CD8A, TCOF1, TFF3, FASLG, XCL2, DNALI1, TXNRD1, SMG9, SERTM2, REPS2, RHOH, MYO7A, KCNMA1, NFATC2, PML, SLC43A3, SH2D1A, ADCYAP1R1, APOBEC3C, FCRL3, KLHDC7B, NLRC3, GZMA, XBP1, HCST, SLC14A1, CYBA, MYADM, ITGB7, CRACR2A, ETV5, PARP12, TMEM214, ITGA3, ZBP1, CD244, PWWP3B, HLA-B, TCN1, KCNN4, WRAP53, NDP, SPATA17, DUSP6, FAM20C, MSX1, STXBP6, KRT8, PYHIN1, ADRB2, TES, GPR174, SEPTIN1, C1QB, CARD10, ACY3, SSC4D, NRP2, ABCC4, GALNT6, MYDGF, GPR171, KLRD1, MTFP1, ASRGL1, TYMP, LAX1, HOXB9, STK17B, NEK11, HOXB6, SEL1L3, TTN, HLA-DRB5, GJB1, SMIM22, FCRL6, VAV1, PIK3CG, SLC41A2, NR4A3, CARD11, HELZ2, CIITA, EIF2AK2, SERPINA5, MAP4K1, PITPNM1, DTX3L, RGS1, CRIP1, JAKMIP2, RAB37, SDS, TNFRSF18, CLMN, SPATA13
Column: ppat.1012709.s011.xlsx-Background_gene_list-Unnamed_1

Genes (298): DYNLL1, FBXO45, BSPRY, ABHD12, HOXD13, SH3GL3, RIOK3, COXFA4L2, AGO4, DSC1, EYA1, ETFDH, RAB2A, PRDX6, SCNN1B, TMEM256, GGCT, ULK1, CDSN, FAM162A, TIFA, MOSPD3, UGP2, C1orf21, LRRC8E, AMFR, MBLAC1, DEGS2, ZNF254, C1orf210, CIRBP, NMU, KRT9, ULK3, SLC16A6, ALOX12, PEBP1, FBXO27, APLF, PDK1, VAT1, SMOX, ARLN, TIPE3, MAP1LC3A, SH3BP5, SPRR3, MINDY1, IL18, HMGN3, ANKRD37, CASP14, CRISP3, ZNF675, CMKLR2, UACA, GTPBP2, GID8, LCE2C, TMEM117, RRAGD, ANKRD31, TRIP4, DAPK2, DIPK2A, AADAC, PXMP4, OSTF1, KCTD11, KCTD3, EIF3H, MID2, TNNT3, RORA, NAAA, ZNRF1, PDGFD, ALKBH3, GGT6, DEF8, CNBP, CMAS, MXI1, KRAS, FAHD1, HECW2, CHP2, DSG1, CLEC2A, P2RY4, SERPINB13, FABP5, IVL, PROS1, BNIPL, CDK19, ACER1, HCAR2, MOSPD1, ME1, ZYG11A, SPTLC3, SERPINB11, PABIR2, PRND, VEGFA, CDIN1, GJB2, MFSD1, MAPT, INAFM2, CLDND1, MKNK2, MTARC1, DUSP16, BNIP3, SPTSSB, AP3S1, DNAH11, GNG4, BEX4, ELOVL1, ARL5A, PLAAT1, CDS1, FUNDC1, ZNF823, CAB39L, FAM178B, DBI, SYT15, MTA3, LCE1F, FAM219B, FAM220A, ZRANB1, ACP5, PHGDH, SH3PXD2A, GUCD1, MN1, ACP3, KBTBD12, ASPRV1, EFNA5, SKAP2, CDH20, ZCWPW2, XPA, HOXA1, RFPL1, SCGB3A2, TMEM79, RIMKLA, CSTA, KCNRG, RAET1E, SMIM5, CYP4F22, MAX, PLA2G4D, TEC, DLX3, CLVS1, NMRK1, TPRG1L, RANBP9, C7orf57, SLC46A2, LRRC20, SLC16A9, TMEM86A, NRG4, TMT1A, HOXA7, SLC44A2, LRRC56, CYP2C9, SLC38A3, SPINK5, ASAP3, CDA, GYS2, RAB4A, OVOL1, DEGS1, KRT72, JMY, RIT1, LANCL3, SFTPA2, SDR9C7, COL21A1, RBP7, CYP2F1, DNAJB2, TSC22D2, SLC22A23, SMPD2, SERPINB7, EPB41L4A, ELL2, TMED3, GSTA1, REDIC1, ISL1, ERVV-1, NCK2, ETFA, SH3BGRL2, GFOD2, PKIA, PANK2, KRT2, TBKBP1, POLR1D, ZNF726, ELF5, KLF4, CAMSAP3, PANK1, PITHD1, RAPGEFL1, SFTPD, CRYBG3, TRPC6, UNC93A, REXO2, LCE1B, SLC37A2, XG, SPAG17, MLC1, CHODL, TMEM254, CSMD3, GATM, ZBTB5, SPINK7, CALML5, PARD3, WDR41, TMPRSS13, WBP1L, PFKFB3, GID4, CD36, RNF208, S100A14, ODAPH, KIF21A, FBXL16, AMACR, MUC15, SNX24, GNA14, SPAG16, TMEM40, PRPSAP1, IPMK, SOX2, ZNF681, SH3GLB2, HSDL2, CDK5R1, GJB6, NUAK2, PIK3C2G, ALDOC, GALNTL6, RNF11, LRRFIP2, NANOS1, SNX21, TCAF2, BNIP3L, XKRX, TYRO3, ELMO2, STN1, LIAS, NDRG4, PIM1, HK2, LGMN, RNF135, TMEM191B, MEIS2, KCMF1, YY1AP1, CCNYL1, GSTA4, VSIG10, DYNLT3, ENDOU, TUFT1, SCNN1G, FGF11
Column: ppat.1012709.s011.xlsx-Background_gene_list-Unnamed_2

Paper: PMC11614238
